Paper: PMC10847407
Gene lists read by software from the paper's tables and supplementary files (Rummagene). Names were converted to human gene symbols, whatever the organism studied; row order is not kept.

Column: 41387_2024_260_MOESM1_ESM.pdf-0-Gene
Genes (8): ADRA2A BLM CAVIN1 CPE FBN1 LMNB2 SIM1 WRN

Column: 41387_2024_260_MOESM1_ESM.pdf-1-ABCC8
Genes (26): ADRA2A AGPAT2 AGPS AKT2 ALMS1 ANGPTL3 ANGPTL4 APOA5 APOC2 APOC3 APPL1 BLM BSCL2 CAV1 CAVIN1 CEL CEP19 CIDEC CISD2 CP CPE CREB3L3 DCAF17 DNAJC3 DUT DYRK1B

Column: 41387_2024_260_MOESM1_ESM.pdf-1-EPHX1
Genes (26): FBN1 FGFR3 GATA4 GATA6 GCK GCKR GIGYF1 GNAS GPD1 GPIHBP1 HNF1A HNF1B HNF4A INS INSR KCNJ11 KSR2 LEP LEPR LIPE LMF1 LMNA LMNB2 LPIN1 LPL MAFA

Column: 41387_2024_260_MOESM1_ESM.pdf-1-MANF
Genes (25): MC3R MC4R MFN2 NEUROD1 NPY NR0B2 NSMCE2 NTRK2 PAX6 PCBD1 PCSK1 PCYT1A PDX1 PIK3R1 PLIN1 PNPLA2 POC1A POLD1 POLR3A POMC PPARG PPP1R15B PPP1R3A PSMB8 RFX6

Column: 41387_2024_260_MOESM1_ESM.pdf-1-SH2B1
Genes (13): SIM1 SLC16A1 SLC29A3 TBC1D4 TRMT10A TUB UCP2 UCP3 WFS1 WRN ZBTB20 ZFP57 ZMPSTE24
